Paper: PMC11487550
Gene lists read by software from the paper's tables and supplementary files (Rummagene). Names were converted to human gene symbols, whatever the organism studied; row order is not kept.

Column: IMT2-3-e233-s001.xlsx-Table_S2-Table_S2_Differentially_expressed_genes_high_vs_low_immune_scores
Genes (1330): MPEG1, NR1H3, ARHGAP8, SHISAL2A, LAT, CD80, RGS19, RHOG, CXCR6, BIN2, LAIR1, CR1, CD244, DARS2, UBASH3A, ANXA6, NIPSNAP1, SEMA4D, SNX20, LRRC47, CSNK2A1, CD72, ACTR3B, CD300C, NIN, ZEB1, ADA2, TRAT1, GPR55, LXN, IRF2BP2, LHFPL2, CLEC2D, AXL, OTUD7B, NABP1, CDC42SE2, CLEC17A, CCL3, PIGM, SIGLEC16, SIGLEC11, PAPLN, PYCR1, ATG3, CLCN2, BMP2K, CD28, TIGD5, UNC13D, DPEP2, HGH1, CD79B, HNRNPU, SIRPA, LPXN, ITGB7, ATP6V0D1, CAPG, KIF21A, RGL1, PRPF40B, RAB40B, SLC1A3, MTMR14, GBP5, POLD2, BLOC1S4, NKIRAS2, SLC36A1, P2RY14, EHD1, EHD4, P2RX7, TMEM140, S1PR1, NLRP3, APOL4, PAPOLA, CYRIA, PUF60, PRNP, TIMCC, CD93, KMO, MRM1, APOBEC3D, SP110, NTAN1, CRLF3, CD86, CD53, AKNA, NRSN2, ZC3H11A, PACSIN3, MEN1, GMEB2, ZNF76, TMEM52B, TMUB1, RAP1A, UBD, ALG8, STAB1, NCR1, ZBTB32, FAS, SOX12, AARSD1, PARVG, TRAF4, CCL4, BTK, FOXJ3, RNF130, PTCD1, SIRPD, E2F6, VPS72, KAT2B, HVCN1, ZFP69B, SP140, APOL3, ARHGAP17, BHLHE41, TTI1, LY9, NFKBIE, IL18RAP, DCSTAMP, CASP4, RASAL3, IFNGR1, ZYX, MSTO1, RAB8B, LAPTM5, IL27, FMNL1, LETM1, CCL19, FCMR, TBC1D9, TMEM119, LDLRAD4, DOK3, PPME1, CCR5, HEATR9, MRPL24, SLC31A2, MFSD1, GIMAP5, ALG3, ASB2, ADAMDEC1, CLEC12A, RCCD1, VIM, OSTF1, TICAM2, GPR34, ST3GAL2, CCDC50, RIOK1, LACC1, PMS2, MORC2, PICK1, CD83, PTGDS, BTN3A2, PPP3CC, RIN3, PSMD4, TRIM28, CDH24, SHARPIN, LRRC25, PSMB8, ATL2, CTSO, SAMD3, CRYBB1, TM6SF1, PGAP2, HK3, GBP1, YY1AP1, NOL7, CACNA2D4, RBM4, PIP5K1A, SLC2A9, LRRC1, SLC7A7, GPR18, IL4R, GPR141, NECTIN4, TM9SF4, GZMB, TENT2, TPSB2, ESRP1, SNX10, NIBAN3, STX12, MYO9B, ZNF267, NLRC4, UBQLN4, CMKLR1, GAL3ST4, RHBDD3, SMCO3, C1QA, ARHGEF6, IFI30, FGD5, SELP, PTPRCAP, ARSB, DDX1, STAU2, CD44, CAD, LACTB, MTA1, ALPK1, IQSEC1, CD84, NFKB1, TNFAIP3, LEMD2, GIMAP7, NFS1, POPDC2, SH3KBP1, ULK1, MPHOSPH10, RRP15, SLC29A3, PALD1, TMIGD2, NRROS, IFNAR2, TMEM229B, CCR2, NLRC3, SOWAHD, KLHL12, TBC1D4, DHRS13, TMEM81, IARS2, SCIMP, UBA7, CCL23, YTHDF1, LTA, EAF2, LITAF, PCGF2, JUP, FMO3, CADM4, AIF1, CCR4, APOBR, ATAT1, SIGLEC9, PLEKHO1, PIK3R6, GMIP, HAVCR2, TNFRSF1B, KIAA0040, SPIB, CD180, GRHL2, ATXN7L3, PLEKHO2, PDCD1, PLEK, SYK, TMED4, LCP2, TNFSF13B, ARL11, UBE2L6, CD27, CD22, SNRK, ADPRH, SIRPG, CUL7, VPS52, THPO, UBASH3B, CARD9, IL4I1, PILRA, PLCG2, PIK3AP1, ZSCAN2, INPPL1, ABI3BP, CYP2U1, CCDC43, TLR7, IRF2BP1, MEX3A, PRKCB, DHCR7, POU2F2, PPP1R3B, TNFSF8, PPP6R3, WIPF1, NCF4, IL1B, PLCL2, SBK1, CYP27A1, PLCXD2, SPTBN2, GYG2, RHOH, SETDB2, SLA2, FEZ1, GPNMB, LAP3, CD300A, KCNAB2, NUB1, CSE1L, PSTPIP1, ARHGDIB, HIVEP3, FYB1, SH3BGRL, GLIPR2, ARHGAP30, UBE2Q1, HACD4, CXCR4, FUT7, JCHAIN, SAMHD1, ARHGAP31, QKI, MRAS, NCK1, EVI2A, SPIRE2, INTS3, ETV7, CD6, HAMP, ERAL1, GON4L, LILRA1, TMEM86A, FASLG, PTPRO, PALM2AKAP2, BZW2, IRF5, PMF1, GNL2, NARS2, STAP1, MAZ, MLF2, BTN3A1, ADORA3, CLEC10A, RBP5, PPP1R11, ZNF74, FCER1G, DOCK10, SLC25A53, GIMAP2, CFP, ZBTB42, CD69, ITGAE, RAB25, RIPK2, ZSWIM1, SLC25A46, PCBP1, ESYT1, ZNF664, PYGO2, CD48, GRAMD4, MOB3A, MSH2, AGBL5, FMO2, STX11, SPI1, SSB, FRMD4A, CRTAM, LCK, ITM2A, ITGAM, CD226, CCL8, IFNG, KDF1, SMG5, GGA2, ATP1B1, HECA, CPED1, CD200R1, KMT5B, HID1, JAK3, LILRB3, IFFO1, ZNF671, PARP11, GPR174, MEF2C, ACAD10, SIGLEC8, TFCP2, PRAM1, IL7, GAS7, CCR6, KLRB1, DCN, CSF1R, STK4, KDM5B, TREM2, AFG3L2, COL6A6, XRN1, PRCC, JAK1, MAP3K3, PLEKHA8, TIPE2, CCR8, OLFML1, UNC45A, ADAP2, B2M, TYROBP, PTGDR, GM2A, PTK2, CASP5, ETS1, RNF166, FAM78A, RPRD2, RTN1, CD1D, RGS10, FIG4, DHX15, FCRL3, TNFRSF9, GRAP2, TAP2, STAT5A, DSE, CCT3, FCRL5, AMPD3, SETD6, GNGT2, NDUFS2, LARGE2, ZNF831, IFI16, MYO5A, CYSLTR1, FLT3, APOL2, MAEA, SIT1, KLRC4, ARHGEF3, CSF2RB, PSMB10, IL21, MAX, PIGU, TAP1, FNBP1L, LILRA6, MAGEF1, ATP10D, LTB, YIPF3, GZMK, COASY, GAPT, IPO9, PTGIR, C2CD4D, SH3BGRL3, PRCP, ERAP1, RELB, LST1, FCHSD2, PTCRA, TNFRSF14, ECM2, ADGRA3, IKZF3, APOL6, ATG7, EGR2, EPB41L2, ZBTB46, SMPD4, PDCL3, CTLA4, PRF1, FPR1, CYLD, GPR82, IDI2, PPM1M, PIK3CG, ABCA9, SLFN14, MNDA, TMEM106A, PMP22, ICA1, TESPA1, IWS1, EOMES, GTF3C2, KIAA1549, BRD2, GAB3, SPATC1, SLC33A2, RTKN, MSR1, FCRLA, CHD7, MS4A14, CD3G, TRAF3IP3, MYO1F, CTSC, CARD8, DNAJC11, PIK3R5, TGM2, ARAP2, DAPP1, ZBTB12, FGD3, DOCK8, C5AR1, PTGER4, FOXK2, ARHGAP25, KLHL6, CLEC7A, ABCA6, IL10, MICB, NOP2, ADORA2A, ANXA5, FGR, TNIP1, ANKRD44, APOC2, CD33, FOXA1, CSTF1, MAT2B, EFNA1, LMO2, MRPS9, TBC1D10C, GPSM3, POGZ, SLC35D4, RASGRP2, PHF11, GIMAP6, PVRIG, LSAMP, C1QC, SGTB, CCDC88A, MIS18A, CRLF1, LILRA4, HSF1, IRF4, SIRPB1, GPR31, MCM3, CTPS2, IL18R1, CLEC6A, EBI3, ZNF438, KCNMB1, NECAP2, APEX1, RORC, RUSC1, DOCK11, PPP1R18, SMARCD2, TM7SF2, RCBTB2, RAC2, EIF2B5, COTL1, RBBP8NL, PTPRJ, HOOK1, NARS1, TFB2M, GRB2, TIFAB, SUSD6, FERMT3, CD40LG, SCML4, IRF2, CFLAR, PNRC1, SS18L1, DNAJC5B, CCAR1, WAS, CHTOP, C1S, NFATC1, CD2, PATJ, ZC3H12D, ACBD6, SLC2A5, TMTC4, VASH1, THEM5, LILRB4, MAFB, ZCCHC18, CD19, DEDD, CNRIP1, RAB40C, SH2D1A, ZNF768, MKNK1, FLAD1, RPN2, ITGAX, BMS1, PTPN7, CD3D, NCF1, ILF2, CREBL2, PYHIN1, SLC37A2, CD68, EIF2B4, CD247, LCLAT1, TLR4, AACS, EPCAM, ATM, FLI1, PCNX1, PARG, DEF6, F11R, ARHGAP45, HCST, TDRKH, FCGR1A, CXCL9, B3GALNT2, TNRC18, CASS4, P2RY12, RFX5, PLA2G7, GCSAM, MTG2, PDCD1LG2, KDM1A, CYSLTR2, IL2RA, RHOJ, ACSM5, CTSS, STAMBPL1, CCR7, PSMB9, BRF1, SOX4, IL10RA, DAB2, IPO4, ADCK5, CD74, CEP120, PLEKHA2, IRF8, STK10, NAXE, C1QB, F13A1, CSK, OSTM1, SFT2D3, ATP6V1B2, MAF, LAX1, PDE4B, ALOX5AP, POGK, SYNPO, PRRC2A, PTPN22, PARP12, OPLAH, AQP9, SLC2A6, LIPA, RHBDF2, CAMK4, TLR1, P2RY10, TRANK1, ALOX5, CD52, ZBP1, CD101, LY75, TLR10, GZMH, FBRSL1, MEFV, H1-0, MED24, BDH1, MOB3C, ZNF696, ARPC2, PREX1, MTFR1, EMP3, ZNF281, LYSMD2, SASH3, PIK3IP1, MYD88, HCN3, ZFHX3, GPR183, CCDC71L, CSGALNACT2, PEA15, NR2F6, TMEM26, PLA2G2D, DCAF16, DNMT3A, FLVCR2, LILRB2, RGL2, SOD2, YDJC, MCUB, AHCTF1, ZNFX1, LRRC14, ID1, BLNK, TSPAN33, SIGLEC5, TMEM150B, IL2RG, NHSL3, PPP1R16A, CSNK1E, LZTS3, OSCAR, SLC29A2, BCL2A1, RGL4, NPL, CD8B, ZCCHC24, MILR1, MICAL1, ATP6V1E2, SNAI3, FLVCR1, RASGRP4, GZMA, FOXP4, EPN3, SLAMF1, EPSTI1, SPN, UNC45B, BANK1, SLFN12, CLK2, RESF1, TPK1, ALDH18A1, ERCC3, SLC8A1, LYST, CORO1C, PLD4, CCDC88B, SSTR3, FN3K, NCR3, SH2B3, GIMAP8, ARHGEF19, ACP1, SLAMF7, SLCO2B1, PSME2, ARHGAP15, ITK, PLXNC1, VAX2, USP15, LPAR5, IGSF6, PLCL1, EHMT2, MS4A6A, RPL7L1, CD200, CBX8, GOLGA5, TMC8, GNA13, CD4, LAT2, CXCL12, APBB1IP, ZNF101, MRPL19, LGALS9, TGFB1, ARRB2, SMG7, PSAP, IL16, ARHGAP18, TFEC, FYN, CHD8, CD1C, GLRX5, HAPLN3, HSP90AB1, PRUNE1, MMP25, NKG7, JAM2, ARHGEF11, NELFA, GYPC, TRIM27, CTSB, ZBTB41, GBP2, PLA2G15, HPGDS, CD5, NELFCD, C1R, RUBCNL, ZKSCAN3, RILPL2, PAXIP1, DBNDD1, RASGEF1B, ABCF1, FCGR2C, PYCR2, LYZ, PPP1R16B, TNFSF12, CREB3L4, ITGA4, VSIG4, RASSF2, CBX2, HNRNPL, TRAF1, GIMAP4, DMXL1, MARCO, MCOLN2, NAAA, CCR1, BTLA, ADGRG5, UBAP2L, CASP10, VAV1, GPATCH4, NINL, FKBP15, CCL5, ZNF80, CNOT6L, SYNE3, EPS15, BCL11B, ENTREP3, NCF2, UBE2J1, FXR2, OCRL, NDST2, RCSD1, PXK, PIK3CD, RTP4, SNAP47, NAGK, CDK16, BEST1, CD300LF, SUSD3, SVEP1, RNASE6, IL7R, TEAD3, GNB4, TAPBP, GNAI2, STARD8, SH2D3C, FOXP3, MTPAP, TLR8, CCRL2, SERPINB9, EFNA4, SUDS3, SCAMP3, KBTBD8, SMAP2, CHRAC1, MRPS26, METTL25B, IKZF1, CLEC9A, MRC1, ATXN2, CORO1A, CHRNA6, MAP7, RANBP9, TMEM109, TOP1MT, SLC67A2, TAF2, SH3BP1, ARID5A, GIT2, GBP3, ABCD2, TRPV2, GATAD2B, ARHGAP39, NFAM1, SRGN, TMEM9, LAPTM4B, FCGR3A, ESRP2, ICOS, PLXDC2, IL18BP, PARP15, IRAK3, LPAR6, TONSL, BAG6, GLIPR1, DOCK4, CCL4L1, CYTH4, CD3E, TARS2, TPSAB1, TPP1, PRKCH, IRF1, MITF, SP100, CASP1, REPIN1, RASSF5, RASL12, AOAH, BATF2, ST8SIA1, IL2, LYL1, CXCL10, ZBTB7B, MGAT1, ZNF786, NFATC2, ACAP1, DUSP2, SUPT16H, SHANK2, EIF2AK1, ZBED2, DDX27, PLA2G4C, RIC1, CARD16, PATZ1, SACK1H, ZEB2, GPAA1, SLAMF6, LIG3, THEMIS2, PLA2G4A, KLRD1, IL21R, ICAM3, KLRC1, HSF5, BTN2A2, MSL3, PLAGL2, IFIH1, CPPED1, THEM6, WDR45B, C3AR1, SLC39A7, CD14, COL6A5, CNST, LILRA5, RGS18, CLEC4A, TRIM69, CYB561A3, ADPGK, TLR6, LILRB1, MATK, EPRS1, SH2D2A, TNS3, P2RY13, SELL, ADNP, APOBEC3C, CORO7, PIM2, CCL2, IL32, ZFTRAF1, TAF4, RELT, TRIM21, CD163, ZNF683, AGAP2, GPR132, GFI1, PIP4K2A, FLT3LG, SF3B2, SH3BP5L, IL15RA, PEX13, FOLR2, MEI1, GPR65, EVL, SIGLEC14, CTSZ, CLEC4E, N4BP2L1, MAN2B1, LRRC8C, VCAM1, RGS1, PSME1, RUNX3, BCL9, DENND1C, NUGGC, ZNF16, EMILIN2, NLRC5, FCN1, ACP5, EVI2B, RECK, PLA2G5, PROX2, SLC15A3, LRRK1, TPST2, TREML1, ARF1, MS4A4A, TIGIT, MARK2, TRIM22, LILRB5, EIF3B, FNBP1, RAD21, TUBG1, CSF1, LYSMD1, S1PR4, ITGB2, HAAO, AP1S2, INPP5D, STAT1, JAK2, SLAMF8, CAPZB, ATP8B1, CYBB, MAP4K1, TDG, CPVL, SIRT5, MS4A1, PDHX, STK35, SMARCA1, NOL10, ENTPD1, PLSCR4, ABI3, MYLK, CAMK1, HCLS1, CCDC149, SSPN, COG2, OLR1, CALHM6, PTAFR, TBC1D2B, SAMSN1, IL12RB1, LIMD2, TCAF2, DHX34, IL2RB, BST1, MMUT, CAMK1G, ABCB6, CHML, FPR2, SIGLEC10, SLA, TSPAN32, MFNG, FPR3, SNRNP200, LY86, DNASE2, ZC3H3, DHTKD1, ERAP2, MPP1, CXCR5, METTL21A, CYTH1, TCF4, FCGR2B, SIGLEC1, ITGAL, SAMD9L, TTC24, RNASE2, FCRL1, CD37, SIPA1, TUFT1, GID8, KLRK1, HS3ST3B1, CALHM2, RNF213, DDX55, KLRG1, SPARCL1, NOD2, CASKIN1, TRIM45, MAP3K14, CLEC4D, BHLHE22, N4BP1, GPR84, PRDM1, LILRA3, RASGRP3, GIMAP1, RDH14, GBP4, BRAP, PARP8, NECAB3, LAG3, SNX3, GJD3, FCGR2A, P2RX1, CD8A, SIGLEC7, CD40, BRIX1, RASSF4, DPP3, IL15, HCK, TNFAIP8, DROSHA, NUP133, DOCK2, ZSCAN16, SELPLG, STAT4, OVOL2, HEMGN, GMFG, NAALADL1, STK17A, SF3B4, ADRB2, ZNF517, CIITA, FASTKD4, FXYD5, CHD6, LSM14B, THEMIS, IL18, WRNIP1, NAIP, ZNF687, BTN3A3, IFI27L2, MDFIC, SQLE, SIRPB2, RUNDC1, SCRIB, SNX2, PTPN6, NUCLEOLIN, CLEC4C, DHX9, LRPPRC, VARS1, M6PR, NAGA, PRMT5, CYTIP, DOK2, PEDS1, SERPING1, PTPRC, SHTN1, EDARADD, FH, SOCS1, TCF7, ARL6IP5, ZAP70, NCKAP1L, ZNF3, PELP1, GNG2, NXPE3, TRIM11, ICAM2, PLAAT4, RBM15B, FMNL3, LCP1, CD7, DCANP1, CLEC5A, STAC3

Column: IMT2-3-e233-s001.xlsx-Table_S3-Table_S3_Survival_analysis_of_immune-related_prognostic_genes
Genes (380): IL16, LDLRAD4, NPL, SHTN1, BTK, ZNF101, CD5, LIPA, SNAI3, FAM78A, HNRNPU, PRMT5, DOCK4, NFATC1, SIGLEC11, STX11, LILRA4, TAP1, PIM2, CCR6, RCSD1, DPEP2, LSAMP, ATP6V0D1, CXCR6, NDUFS2, ITGAX, SLAMF7, CD1D, GMFG, MFNG, CARD8, RUBCNL, KCNAB2, LCP1, DCANP1, PLEK, METTL21A, TYROBP, SIGLEC8, RASGEF1B, P2RY12, SLC35D4, TFEC, ARHGEF6, SYNPO, LPXN, GIMAP7, COL6A5, TAP2, MAP4K1, ARHGAP25, GIMAP8, CYP2U1, IKZF1, GGA2, NLRC3, KLRG1, NUCLEOLIN, CD69, UBASH3B, SUSD6, PTPN7, GAS7, CD180, TLR7, RGL4, GIMAP6, FCHSD2, FLT3, CD84, LY9, ARHGEF3, AHCTF1, ACSM5, CD3G, UBA7, CSNK1E, CD300C, CD86, RILPL2, DUSP2, PLCG2, ARRB2, CCR4, ATP6V1B2, EGR2, RIPK2, SOWAHD, CD40LG, MS4A14, GCSAM, ARHGAP30, NDST2, UNC13D, EAF2, PEDS1, CD74, TRAT1, PVRIG, CD27, ITGAL, ZSCAN16, LCP2, TIFAB, PTGDS, CHML, LETM1, CYTIP, ARHGAP45, ABCD2, FERMT3, BZW2, CD200R1, MCOLN2, ARHGAP18, CDH24, BLOC1S4, ALOX5AP, SH3KBP1, CHRNA6, IKZF3, MEI1, CD52, SNX20, ACAP1, POLD2, SH3BGRL, CLEC4A, PLXNC1, HNRNPL, TDG, CD4, CD2, FMO3, RELB, PRKCB, ARHGAP15, NFAM1, GPR65, RASAL3, DOK2, RASGRP2, DOCK10, LPAR6, DNAJC5B, KBTBD8, CCL23, DOK3, THEMIS2, CYTH4, IRF4, GIMAP1, IRF8, BEST1, CTSZ, PIK3CD, NAALADL1, SS18L1, PARP15, TM6SF1, ZNF76, CD28, CLEC12A, CCT3, CBX2, IFI30, CLEC17A, NRROS, CSF2RB, ADRB2, MAEA, KLRB1, P2RY13, ZNF438, BTN2A2, RASSF4, CIITA, ICAM3, TREM2, PIK3R5, ITGAM, IL2, SCIMP, PTPRO, MRC1, PXK, LCK, PPM1M, CYRIA, MNDA, NCKAP1L, NCF1, JCHAIN, CYLD, ENTPD1, SASH3, ENTREP3, HCLS1, THEMIS, MRPL19, NUGGC, SYNE3, CCR2, RNF130, TNFSF12, TRIM27, MAP3K3, FYN, CYBB, CD247, ZNF671, BIN2, S1PR4, RNF166, SLFN14, CD226, ABCA6, MARK2, PTCRA, RTN1, TIPE2, TBC1D10C, KLHL6, ZC3H12D, ZNF831, IGSF6, HEMGN, FCN1, SPN, NFATC2, LY86, PLEKHO2, BTLA, TSPAN32, PILRA, DOCK2, TREML1, PHF11, GAPT, RASGRP4, PRKCH, IL7R, PLD4, IQSEC1, CD33, CD83, SAMD3, SLA, SMG7, PLA2G15, IARS2, IL10RA, HSF5, ZEB2, OSCAR, SUSD3, P2RY10, ADGRG5, PSTPIP1, KAT2B, PLCL2, DEF6, NLRC4, IRF5, ASB2, GRAP2, TMEM86A, SELPLG, FGD3, ANKRD44, MYO1F, P2RX7, FASTKD4, GPR18, PPP1R16B, RCBTB2, TLR4, LAIR1, GIMAP5, CD101, CD6, GPR174, APOL2, RGL2, NECAB3, ITGB7, CTSS, EPSTI1, CPED1, MIS18A, IPO9, AXL, PRAM1, TRIM22, PARVG, TPSAB1, PTPN6, SELP, N4BP2L1, WAS, TMEM81, NOP2, FMO2, GPR31, DENND1C, HK3, CCDC149, LRRC1, GAB3, FCRLA, FGD5, MS4A1, GMIP, CASS4, UBASH3A, FGR, NCF4, LAX1, MPEG1, IWS1, GNB4, HPGDS, CRTAM, GPR55, DOCK8, EVI2B, HVCN1, SPI1, EIF3B, SPARCL1, CD53, APOC2, P2RX1, TRPV2, RAB40B, TRIM28, ALG8, SCML4, CYP27A1, JAM2, RGL1, RASSF5, SETDB2, NAGK, PTPRC, STAP1, SLAMF1, ITK, TRAF3IP3, PAPLN, HSPD1, CTLA4, RFX5, CD300LF, EVI2A, NOD2, CLEC7A, TESPA1, DNASE2, NSD2, CORO1A, DCN, TLR8, ADA2, CTPS2, NAIP, ICOS, PIK3CG, PYHIN1, LTA, RASSF2, AKNA, LTBR, TUFT1, KDM1A, CD37, ATAT1, CD80, MAN2B1

Column: IMT2-3-e233-s001.xlsx-Table_S4-Table_S4_Heatmaps_showed_cIPG_expressions_and_survival_times_of_LUAD_cases
Genes (51): IL16, BTN2A2, NCF1, IGSF6, PCBP2, CD53, CD5, PLCG2, MNDA, LTBR, HSPD1, CD37, IKZF1, CD2, CD33, PIK3CD, MFNG, PRKCH, PLEK, PTPN6, RASSF2, IL10RA, IL7R, LCK, CD3G, VCL, LAX1, CIITA, IRF8, PTPRC, WAS, NSD2, GMFG, TAP2, BTK, LY86, PTPN7, ITGAL, CCR2, CXCR6, SLA, HCLS1, CD84, CD74, SPN, SLAMF1, CD28, CD1D, CD83, CD6, LCP2

Column: IMT2-3-e233-s001.xlsx-Table_S5-Unnamed_1
Genes (49): HCLS1, CD74, MFNG, CD6, CD53, GMFG, PTPN6, IRF8, LCK, CD28, NCF1, CD33, CD5, TAP2, CIITA, PTPRC, PIK3CD, IKZF1, BTK, ITGAM, LCP2, ITGAX, LY86, CD2, CD37, CCR2, HSPD1, IGSF6, BTN2A2, IL10RA, RASSF2, PLCG2, SLAMF1, LAX1, MNDA, SLA, IL16, IL7R, WAS, CD1D, CD84, CXCR6, LTBR, PLEK, PTPN7, CD83, SPN, PRKCH, ITGAL

Column: IMT2-3-e233-s001.xlsx-Table_S5-Unnamed_10
Genes (39): LY86, LCK, CD33, LAX1, CCR2, RASSF2, HSPD1, ITGAL, BTK, SPN, ITGAX, PLCG2, IL7R, CD5, LCP2, TAP2, HCLS1, SLAMF1, PTPRC, IL10RA, PIK3CD, CD1D, MNDA, CD28, CD84, IRF8, ITGAM, IL16, CD2, SLA, IKZF1, NCF1, PTPN6, CD6, CIITA, WAS, PLEK, BTN2A2, PRKCH

Column: IMT2-3-e233-s001.xlsx-Table_S6-Unnamed_1; IMT2-3-e233-s001.xlsx-Table_S6-Unnamed_8; IMT2-3-e233-s001.xlsx-Table_S6-Unnamed_15; IMT2-3-e233-s001.xlsx-Table_S7-Unnamed_1
Genes (50): ITGAL, IGSF6, TAP2, MFNG, SPN, CIITA, LCP2, LTBR, HCLS1, IRF8, IL16, BTN2A2, SLA, CD5, PLCG2, PTPRC, CD6, GMFG, CD28, CCR2, WAS, CD3G, IL10RA, PTPN6, CD74, CD1D, CXCR6, CD83, ITGAX, HSPD1, IL7R, BTK, CD33, PTPN7, PIK3CD, ITGAM, LCK, PLEK, CD53, PRKCH, CD37, MNDA, LAX1, IKZF1, CD2, SLAMF1, LY86, RASSF2, CD84, NCF1
